Paper: PMC11464782
Source: Rummagene, which extracts columns of genes from supplementary tables. Genes are given as human symbols even where the study used another organism, and not in the table's order.

Column: 41467_2024_52444_MOESM1_ESM.pdf-4-Gene
Genes (7): MT3, CASK, HOPX, MDK, USP34, PTGDS, ODC1

Column: 41467_2024_52444_MOESM1_ESM.pdf-5-Gene
Genes (10): S100A13, MT3, EDNRB, PTGDS, CASK, NTRK2, MDK, USP34, DCLK1, LGALS1

Column: 41467_2024_52444_MOESM1_ESM.pdf-6-Gene
Genes (6): CASK, USP34, PTGDS, PTGDR, MT3, MDK

Column: 41467_2024_52444_MOESM5_ESM.xlsx-Off-Target_Results-Gene
Genes (6): CLCN1, NRP1, RAF1, TIMD4, MYOZ3, ADAM9
